Source: Rummagene, which extracts columns of genes from supplementary tables. Genes are given as human symbols even where the study used another organism, and not in the table's order.

Genes (5): EGFR, MT-CO2, ERBB2, NOTCH1, ST6GALNAC5
Column: main.nxml--Proteins
Caption: = .357. The expressions of the proteins in CTC1 and CTC2 are listed in **Table 2**  Frequencies of the expression of the proteins in CTC1 and CTC2CategoryCOX2EGFRST6GALNAC5NOTCH1PositiveTotalHER2

Paper: PMC8071730
